Paper: PMC6174304
Gene lists read by software from the paper's tables and supplementary files (Rummagene). Names were converted to human gene symbols, whatever the organism studied; row order is not kept.

Column: ott-11-6425.nxml--Gene
Caption: the high connectivity in the purple module (correlate.weighted >0.8) were identified as hub genes (**Table 1**)  Hub genes in the module related to TNM stageAdjust P. weightedCDH11MMP2LUMFBN1VCANCOL8A1GLT8D2PDPNANTXR1TRILMRC2PLXDC2
Genes (12): ANTXR1, CDH11, COL8A1, FBN1, GLT8D2, LUM, MMP2, MRC2, PDPN, PLXDC2, TRIL, VCAN
